Paper: PMC12321579
Gene lists read by software from the paper's tables and supplementary files (Rummagene). Names were converted to human gene symbols, whatever the organism studied; row order is not kept.

Column: 41593_2025_1988_MOESM4_ESM.xlsx-Fig2b-Figure_2b_right
Genes (11): KRT1 KRT10 KRT14 KRT15 KRT16 KRT17 KRT3 KRT4 KRT5 KRT7 KRT9
